Paper: PMC3227585
Gene lists read by software from the paper's tables and supplementary files (Rummagene). Names were converted to human gene symbols, whatever the organism studied; row order is not kept.

Column: pone.0027744.s004.xlsx-Sheet1-Table_S3_Tag_SNPs_and_Indels
Caption: sites within all 10 genes for all cattle yielded 160 tagSNPs and 2 tagIndels (**Table S3**)  TagSNPs and Indels (XLSX). (XLSX)  Click here for additional data file
Genes (10): TLR1, TLR10, TLR2, TLR3, TLR4, TLR5, TLR6, TLR7, TLR8, TLR9
